Source: Rummagene, which extracts columns of genes from supplementary tables. Genes are given as human symbols even where the study used another organism, and not in the table's order.

Genes (2220): ARHGAP4 PLXNA3 C1orf162 HERC5 WEE1 CSKMT GTF3C4 B4GALT2 MYBBP1A OAF DDX23 PKDCC MAP3K4 EXOC3 ENDOU FSTL1 PDSS2 E2F2 HIVEP3 SCARB1 CSTF1 PAX1 ME2 CIAO3 NPC1L1 AOPEP ACTR5 CFAP53 EIF4EBP1 IRX3 PRPF31 SLC16A11 GOPC ADAM19 SRI MTO1 SGSM2 PARD3B CDH3 RTKN2 ZNF335 BRICD5 TMEM256 GINS4 GSTA4 ZNF256 ULBP2 USF2 STARD13 DFFA SKP2 PRDM6 CHMP4A PRPF38B CSPG4 LAMB2 DHX29 SLC6A11 SHPK C19orf18 FAM194C ZNF367 LHX6 LSM7 SESTD1 CLCN3 IFT80 LIAS DCAF15 EBF3 THAP4 ADGRA3 CEL DIDO1 PFN2 TBCK ERBIN PPM1F ARRDC3 LRRC8D LAT2 RPAP3 WNK2 MED10 TOR1AIP2 PACC1 STXBP4 SPRYD3 IFNGR2 IARS1 CALCOCO1 SDF2 DDX39A TRIM47 FLI1 SNRNP70 ZFP82 LRP8 MICAL1 ZFAT ADAM23 PNPLA6 SH2B2 KLLN ZSWIM5 ABCA3 PGRMC1 FASTK TRIB1 CCNA2 PABPC3 FNDC7 WDR1 DDIT4 NPR3 FOXD3 AKNA LYSMD3 TMEM209 LZTR1 ST6GALNAC5 LZTFL1 DR1 LSMEM1 FOXP2 NRF1 ZNF121 RABGGTB ZNF75A SF3B1 PPFIA3 ITGA8 WFIKKN1 TXNDC9 ZWILCH CD99L2 USP32 PFKP PTOV1 NEFH USP6NL CEBPZOS SCAND1 E2F8 CNPPD1 ZDHHC4 ZNF16 PMM2 PWP2 CPNE4 EIF4E3 AP2A2 KRI1 CLDN15 UNC79 PTP4A3 GPS2 ARHGEF26 DPP9 ZSCAN18 UBE2T HSPA1A ARHGAP29 RESF1 SLC22A31 MAGED2 SDCBP CEBPB GBX2 ENTREP3 TSPAN17 PPM1J UBIAD1 PAX9 NCOA3 CNDP2 CORO2A BRD9 SAFB2 RIPK2 DDIT3 ZNF853 C15orf62 ZEB1 KLF10 H2AC25 AKT1S1 FGF21 NSMF CAMSAP1 SOX18 VPS11 PGD ARHGAP5 CACNB4 MROH8 SGSM3 ACTA1 CYFIP2 DOHH FAM174C TMEM38B ITGA6 CARS1 SPART ANO2 PLEKHG3 DHRS11 ADD2 ZBTB38 MYO1A TBCEL MRPL3 MATK PPP1R14A SNRPA1 ZNF34 SLC30A3 TAF2 ZNF608 MTA2 PGAP6 SLFN11 ZRSR2 TBX19 POLD2 RASGRP1 ILK GASK1A DNAH6 RBM12 SLC25A1 CLBA1 EARS2 MED15 H3C6 RBM10 PLIN1 RB1 HIRIP3 CNBD2 MARK3 ADAMTS2 PAQR8 SREK1 RBIS ABCC2 PLA2G10 C1R OS9 ARFGAP3 ZC3H12A PHACTR2 AHRR RASL10A PNKD ZNF365 COL18A1 P2RY1 BORCS6 NCS1 PPP6R1 DHODH PRPF40B ENPP5 MDH1B WDR26 EBF2 BMPR2 RIPK1 MOCOS PUM1 TMEM161A MAP2K5 FAM131B CLIC2 POMGNT1 PPP1R12C PYCR1 ZNF79 WASHC2C FILIP1L KLF11 ZYG11A BPGM ECI2 ARHGAP22 POMT1 TMEM141 TOR4A HLA-DRB5 ATAD2B MLLT10 FAM174B BTBD1 NOM1 AKAP1 UCN2 ZFP64 ITGAV FAM86B1 PHLDA3 AGAP2 CYP2B6 ZNF213 NUDT17 LONRF1 POLR1E FAXDC2 PHKA1 GGCX GALK2 SLIT3 BAIAP2L1 RIPOR1 HSP90B1 TMEM59 INPP4A IRF1 DZIP3 ZNF429 TMEM94 PLPP5 TSEN2 TENM4 MYO19 SAMD11 PLEKHF1 IPO13 NASP MID1IP1 RBPMS2 MARVELD3 HCN4 KLHL12 ZNF316 VAV2 LOXL4 NEK6 ACTMAP PRICKLE4 SDC1 SCFD1 DMGDH SLC26A11 CC2D2A MBLAC1 SFRP5 ARK2N NEK11 SLC7A8 ZNF839 APEH SH3YL1 BCL7A FBRS TBCE NCOA4 SMCO4 PDK1 DCAF16 CLASRP CFAP61 KLF6 ZNF444 KLF9 KIF6 ADAT2 ZNF195 TRIP13 FBXL12 GRID1 STARD8 STAT2 TTC39A BCL2 MAP3K6 MEGF8 CTPS1 CD44 CITED1 NDUFAF3 TSPYL4 OVGP1 EPN2 NUP62 GPATCH3 EIF2B2 PRKD1 ADCY1 EFNB1 FGF17 PSMD1 SEMA5B MTRF1 NKAP SULF2 EMILIN3 RPS4X SURF2 PLIN4 MCOLN1 KYAT3 ZFP28 TRAP1 MYOF ST3GAL3 TRMT2B PLBD2 CCNP SERPINE2 SLC27A1 CNST SURF1 CCDC8 SPRN CENATAC ANKRD12 DTX2 MECOM WDR45 LRP5 DKC1 NEURL4 PCYOX1L PIMREG IP6K2 POLD1 ARL8A C19orf38 HMGCS1 ZNF449 CCBE1 FXYD5 ZNF345 ZNF776 RAB3D AFF2 POLR3C AMDHD1 RIMS3 PRKAR2A ADK URB1 ZBTB40 TUBA8 IMP4 GLA SMC5 DNAJC21 MICU3 FEZ2 DCAF4 SNCB RRM2 TSC22D4 RBBP7 SLC9A8 PRPF3 FRMD1 C20orf96 PLXND1 PRDM13 BET1 TMEM259 IFT81 NAT10 TRIM41 PLAA MYL7 LGALS4 CUTC NMRAL1 GPER1 ESRP2 FARP2 YY1AP1 RASSF5 PIH1D1 TXLNB PDE8B MIMS2 CCND2 OVOL3 CENPV ALAD GAS6 FBXO46 FJX1 BST2 SLC7A9 OGFOD1 HEATR1 STXBP2 CPNE1 NUCLEOLIN AKAP8L TSPAN10 PGPEP1 TBC1D17 LIG3 DLX1 PDPK1 SLC43A3 NUDT1 MYPOP ZNF574 KATNIP VTI1B PICK1 STX17 SOX7 ZNF48 TRO DTX3 HMGXB4 FOCAD ESD PSAP PRRG4 TRMU CHRNB4 TRUB2 TFCP2L1 LRRC45 TTF2 ARHGAP30 MVK CCNE1 GAR1 CBFA2T3 CTSD SYN1 POLR3D RUBCNL LRRC37B KLHDC9 SERINC4 CHM ZNF654 XKR7 SCARA5 RENBP TUT7 ENDOD1 PDCD10 FZD8 NKX2-5 SYAP1 TDP2 LYRM9 HTRA2 GTPBP4 TAOK2 LRIG3 DCPH1 CSNK1G1 ATP8B1 XPO5 CHDH CORT CCDC81 PHF21A MARVELD1 RP9 GPR107 FAM229A RPS19BP1 WRN MAP7D3 TICRR SNX22 EVI5L ERLIN1 SCYL3 LEF1 SLC38A12 DNAJB1 DPYSL4 PEX13 AFG1L UIMC1 RBM14 GON7 WNT6 EYA3 JOSD2 EDC4 EIF2D KCND1 TRIM16 POLD3 CISD3 NR2C2AP SRSF10 PEX11A GSC TMEM158 AOC3 CYP27B1 PLOD3 CCL2 ZNF239 PPIG LRRC75B C3 NAP1L4 NAPA SPRY2 PRPS2 NOS3 EVC CD101 GSTO1 NUMB RND3 PSMG1 ATP1A3 CHCHD10 ATG7 MGRN1 JMJD8 FEZ1 AUNIP ATF5 ODAD2 ZBTB48 RAMP1 GPC1 EFCAB12 PI4KA SERINC3 WHRN CCDC61 TGM1 NLRX1 MCIDAS HILPDA ODR4 TFAP4 ADAP2 RNF123 PHLDA1 CHST10 MAST3 TRABD2B CUX2 IQCH SUPT5H VPS9D1 FUZ CATSPERD STS ARHGEF37 DMAP1 H6PD FGFR1OP2 NFIL3 RGS9 ATP13A1 TSPAN31 FOXF1 PAF1 DDB2 GALR2 USP19 ZNF697 CFAP43 SPON1 PLRG1 PSMC3IP RADIL CD79A GLB1L2 CCAR1 RPS6KA2 ATP6AP1 H2AX TBL1X OPA1 ZSWIM8 RNH1 BRD7 FBXO17 WNT7B PLK3 CYP27A1 CHTF8 C5orf34 SCYL2 RAP1GAP2 ZNF296 MLLT11 ALKBH8 SHISA8 TPM4 NEU3 ADCYAP1R1 EPHA8 RNF19B CSRNP1 RPUSD2 RTL10 PI15 COLQ DBF4 LDHA NMU ZNF419 SLC66A3 APLN DNAJC28 NFX1 RBFA RPRD1A PPP1R12B MED4 TLNRD1 MMP14 VWA5B2 SYTL5 TMEM134 EOLA1 YBX3 VASP WDR36 KIF21B IDH2 MYO7A WNT4 AK5 PNPO H4C8 HSPD1 ARHGAP19 CCNQ IGSF8 HOMER1 PTRH2 COASY TDP1 CASS4 SZT2 EMX2 CELSR1 ZSWIM9 CDADC1 PYCR3 GIPC1 ALDH1B1 TOP2A TRIM68 HDDC2 NAF1 SRBD1 SLC7A5 SHQ1 DOK3 IL4R MRPL24 ZNF800 DUSP7 CD24 RHCE ZFP30 BCAS2 ATN1 ZNF792 WASHC1 PRKAB1 FBLL1 JPH1 IL6R UNC5B WRAP53 KCNA3 RHOBTB1 UBA5 LRRC8B DNTTIP1 PIBF1 MYO10 CELSR3 DRC9 THAP10 ELSPBP1 SPRED3 DIAPH2 CDC25A TYMS MAT2A CPEB4 YIPF2 ACOT7 HDAC5 GALNT16 CA11 CREB3 XPO1 CARD9 SEMA6A CDC42BPG FHOD3 SPEF1 C6orf132 OPA3 SUPT16H EFHD2 ZC3H7A WDR83OS RCAN1 ZNF691 GPRASP1 ABTB3 ELFN2 TRNAU1AP B9D1 FBXO2 ERLIN2 APPBP2 GSS CMIP GCNT1 SORBS1 UFL1 PHF6 SRRT PLA2G4C CCDC106 PBK IFFO2 SPRTN PLXNC1 CDCA4 ARIH2 ADAMTS6 PPP2R3C SULT1C2 PLEKHM3 KLF2 TXN YIPF3 COL11A2 YAE1 RABGAP1 SLC60A1 IRF9 AHCY FAM171A2 MAPK6 EML2 B4GALT1 RGS16 RHOB SGTA ELF4 NIBAN2 MCM6 LSM4 RALGDS TFPT LARS1 YDJC NIPSNAP1 STMN3 HADHA ADAMTS9 KMT5B FAM50A SLC6A13 GLS2 CDC37 ARFIP2 DUSP1 CHRFAM7A DDX18 CHST7 INPPL1 DMAC1 CWC27 RHOT2 SWAP70 PUS7 TGIF1 USP13 PITPNM1 DHRSX WDR43 PDE1B INTS4 CLN6 HRK STX3 RCBTB2 PLD3 TTC24 CD99 PRKACA TP53I11 C10orf88 CPLX1 IFI44 ANGEL1 IQSEC1 GNL3L VPS37D SSR1 SLC46A3 ZNF433 OGDH KIT ZNF547 SLC6A6 GPR137 PSMC5 IQUB PNKP TMEM258 SMIM20 AP3S1 PITX1 SIRT5 PMP22 RIMOC1 RASA3 NEK5 NOXO1 C1S LRP1 HNRNPL ALLC HSPBAP1 SLC25A29 DHRS7 HEYL CTSA WNT3A PLCB3 CD55 LARP1 CPSF4 ALG13 ADAMTS13 PEX5 MND1 USP39 SRGAP3 RFX3 PRKCQ UBE2Q2 HOXB5 VDR LGALS8 AURKB HECTD3 ICAM5 TMEM268 CYTH2 ADCY10 BTK DOP1B ACADVL NOVA1 IFI27 ETS2 SELENOK TCOF1 FBXW5 ACTN2 WHR1 MR1 ZMYM2 EPPK1 LGI2 ACAP3 RNF25 RASD1 URI1 PPM1E SH2D3C CCDC191 SRC TMEM63B ABHD4 FAM13B TRIM38 FHIP1B SOX9 LOXL1 SLC29A1 LYG1 ENPP1 LRRC46 ZDHHC24 SIPA1L2 DUSP5 RTN2 SUCLG2 NPTX1 DXO IFT25 DNAJB4 F3 RBFOX3 CUL5 KPNA2 SMAD3 WNT11 COG6 SMCR8 PRKCB KNOP1 NTS MRPL30 NUDT4 LONP2 PLK4 PILRA METTL2B ST8SIA2 EMC10 ADA PELI3 CD14 SLC22A17 GRIK3 SH2D5 MANEAL NBR1 PLXNA2 ARC COG4 DAGLA TESMIN SLC44A2 FARS2 RHBDD2 LRRN2 ZBTB7B NPHS1 LRCH2 EEIG2 RPL3 TCTN3 ISL2 SLC5A2 EMX1 SOX30 WWC1 MOK UBE2C ZMPSTE24 GTF2F1 DOCK5 RAP2B TMEM177 ZNF205 ID2 AGO2 ATOSA CLCN6 ARHGEF4 SIRT6 MRPL1 APC NUPR1 MYO1H RAB24 THOC1 HIPK1 ZFYVE19 DNAJC8 NOD1 GRN TNC PTPRU UPF3A PDPN C2 GEMIN5 PUM3 ESRP1 ELP4 BCLAF1 GAREM2 INHBB ZNF467 ALG12 GRK6 NRDC PEG10 NAA10 RNF5 KIAA0513 EXOG RIGI GALNT12 HMGB1 PCBD1 HHEX HSPA2 FOXC1 BCL6 EXO1 RAB36 DORIP1 NLN CPT1C HEPACAM2 CNTLN TMEM231 IFIT1 ATG4D ZNF668 TMEM183A KIFC2 CLCN7 RPS25 GRHL1 DIRAS3 CNOT3 BTG1 PCNT HES1 H1-3 NUAK2 TENM3 BAX SSR4 URB2 MTMR12 REXO2 EIF4ENIF1 BMP6 MAL2 FAM131C NPFF AUP1 PHF1 SLC4A2 RNF152 RUNX1 LRRFIP1 FSTL4 LDLRAP1 WDR4 PHKG1 FAM168A SLC24A4 CGNL1 DNM2 LBHD1 TUNAR ZNF554 NIPAL4 TRIOBP GCSH HEXIM2 ZBED8L PSTPIP2 ABCC6 PLCG2 NUDT18 NOPCHAP1 LIMA1 C8orf48 ARMH1 CEBPD TMCO1 ABTB2 NEK1 ATP6V0A1 NFKBIL1 FOXJ1 ANKRD34B ANKLE2 KCNE2 FAM222A ELOVL5 TEX14 XRCC1 PSMG2 PIM1 LTV1 SYDE1 TRMT13 DUSP9 DVL2 EPHX1 COL24A1 FGFR1 KLC4 TXNDC5 BTF3L4 TIMM44 CREB3L2 PPIF NTAQ1 HERC4 SDC3 ICOSLG SERPINH1 SLC35C1 NPNT PNPLA3 ZBTB1 YPEL3 ZNF585A SPRY1 RNF185 IRS2 EIF5 SRPX CCDC88C AGER MESP1 ESPNL NT5DC3 CCDC3 WIPI2 CYP4X1 STK32C BTG2 PPP2R2D HMOX2 RWDD2B SEL1L3 EHBP1L1 TLCD3A KIF26A TOP3B FBXO28 SQSTM1 HGS CYP2C18 PRR18 FZD1 UAP1L1 ILRUN RNF4 MMAB SRSF12 ATP10D ANKRD16 AUTS2 PRR5 CYFIP1 KCTD5 PDE4DIP BMAL1 PRR14 MYC NUDT16L1 C11orf96 PLEKHA1 SRPK1 FGF11 MGST3 COL3A1 SAXO2 MKRN2 ILKAP CUEDC1 SRM BUB3 LCP1 LRRC20 FOSL1 EPS8L2 NUMBL SLC39A7 TBC1D30 MEGF6 MTHFD1L ADSL SLC37A4 BRD3OS BBC3 SGTB AXIN1 GBA1 KCNQ2 NALF2 DAPK3 MICAL2 ATP6V1C1 SHKBP1 CFAP44 THSD4 ZNF461 AP1G2 SLC75A1 MSH6 LRP1B NRARP EHMT2 UTP4 CHST15 CHST12 ENKD1 KLHL24 CELF3 PHKG2 METRNL PFAS RALY MACIR ANK3 NEU1 SYNDIG1L TMEM18 ZSCAN30 RASSF3 ARNT2 DLGAP3 GNL3 SIM2 SCG3 GALNT6 DNPEP MRPS6 RSPH4A STXBP5L AP1S3 LDOC1 ZNF558 DNAJC1 SMS RNF40 INHBA LSR BZW2 CHGB DEPP1 KIF23 FAH STEAP3 CDC37L1 EEF2K OAZ1 ZNF606 NKAIN1 TIMM50 RANBP3L HEBP1 FHL3 UPF2 GUSB ZC3H13 FLNA UNC45A EGR2 CCDC116 CSGALNACT2 KHDRBS3 AVPR2 ZNF526 DAGLB LMBRD2 RND2 SEMA4F CHD3 REC8 BANP PROK2 PRMT2IP LRRC4 LMOD1 RBSN HEXIM1 KAZN NSMCE4A TBC1D10B EBAG9 ARSG CCDC157 SYN2 LIPH PC KCNMA1 TTC1 ST3GAL1 RUNDC3A RNF138 DSCC1 DNAJA1 MAP1A PCLO CLN3 UBAP1 C6orf52 PES1 HSD3B7 TSPYL2 PTK6 CDC50A PGF CXXC1 GART WWTR1 SPC25 DRC4 CENPT HSD17B8 OGFOD3 YJU2B CYP1B1 STARD3 TSGA10 RGS5 NPTXR ARHGDIA LRRC8E YPEL5 ACACA PAPLN RUNDC3B ATG2A FGFR2 ELOA FBXL19 TRIP12 STK38L SELPLG ACTB SACK1C GGCT ZNF219 METTL25 BEGAIN SNX29 PAQR5 ALDH5A1 ARHGEF16 SPTBN4 FPGS POLR1A HJURP PCSK7 ADAMTS8 USP44 DYNC1LI2 DGKD GPATCH8 SCX MASP1 DNM1L POLR2D DDX59 WDR3 DPP8 TRMT2A FOXI3 MCM5 RAPGEF5 HOOK2 FKBP9 EFCAB5 IGF2R CFAP54 ARHGAP35 HLA-DMA CCT6B FOXD4 RHBDF1 ITGA10 HUNK SAP130 PCED1A NIBAN1 SOX8 UROS RET ADI1 BROX LONRF3 ZBTB8A GIPR KCNC4 PLEKHO2 MTA3 GDF11 SPC24 SLC25A42 TMTC3 DDX56 MYL6 ANXA5 AKR7A2 IRS4 RYBP STK16 DIP2C PRIM2 RAD54B ZNF706 ZNF275 SDK2 NOS1 THAP2 CMTM7 CYP1A1 HEY1 FYN HAUS7 SLC25A15 MRPS2 LMNB1 HSPA1B SNTA1 DDX21 GPR35 MIS18A OSTC DHX35 SMYD5 EIF2AK4 WDR46 AP3B2 CDK1 MAP6 SNX10 CCDC82 GADD45A RPL22L1 E2F6 RFNG TLE3 MAN1B1 ATP6V0B MADCAM1 HEATR6 NUP153 MPI TMEM81 RDH13 TMEM54 SCAMP3 NPM3 R3HCC1 MBD1 EI24 SOX5 LRSAM1 SELENOO SLC39A4 RHBDL3 MORN4 TPP1 ANP32B CARD6 WBP2 TYK2 TRPC1 KDM4D FN3KRP POLN STX2 BSCL2 PRRT2 THADA NPIPB6 GIGYF1 PRXL2B ZNHIT2 USP36 FOXE3 TSEN15 WWOX SBSN TMTC4 CIPC SYT5 RASSF1 GPX3 C2CD5 TEAD4 EDARADD CFAP251 HAND1 MAD1L1 BBS9 ST7L MPHOSPH10 NSUN6 CASD1 PBXIP1 PDE7A PLPPR2 CCDC142 DYRK1B CARMIL3 COQ6 DNA2 SLC43A2 RNPS1 NCAPH2 MAPK8IP2 TCF7 ZMYND10 PLEKHG2 DNAAF19 C2CD2L POPDC1 PRMT2 C4orf33 CEP63 CAP2 HMGA2 GGT7 HM13 BRAP UBFD1 NGEF FBXO5 NDUFA10 HMX1 ATP6V0D1 ACHE MCM2 C3orf52 ZNF488 SHISA4 CDKN2C STAT3 DNAI4 HNRNPH1 ARRDC4 BTN2A2 DCLK1 FBXW9 TMEM87B CDK5R1 BAG1 TMEM14B LTK ATP1B2 NAE1 TNIP1 ZMYM4 RFTN1 RNF146 CNOT10 IP6K1 DLL1 DDA1 CTNNBIP1 IBTK TSNAX PRRC1 RIC8B RIPPLY2 KIAA0930 BACH2 VEGFA GSTCD PAQR4 LRP11 NCAN TADA1 HLCS TIGD5 SIMC1 U2AF2 NRXN2 PALD1 LRP10 AK9 KDF1 DHX40 EMC9 TRPM4 PRELID2 PRR5L CFB DYRK2 VIM QDPR ANKRD31 IL15RA MGME1 GAS7 THUMPD1 LAS1L GNS PHKA2 SOX4 MUS81 MAP3K11 NAGK RBM42 PIK3R3 NR1D1 PVR SACK1G SLC3A2 RECQL4 TAGLN2 AP3B1 QPRT RGL2 RNF141 TRAFD1 ZNF692 SART1 VSTM4 HSPA4 PRKAB2 CYP39A1 NFKBIZ ODAD4 STIMATE PTTG1IP HOXC6 SELENON HDAC10 PMVK TNXB THG1L GAS1 MAPK8IP3 GRIPAP1 PPRC1 NANOS1 RNFT1 KRCC1 F8A1 FILIP1 PLXNA4 ALB HEG1 TDRP RASL10B GNG3 CPNE7 FICD TRIM26 TRAF5 COPZ2 CHD1 DEGS2 LMF1 ALX4 PODXL ZNF212 HAUS5 PDZK1 IGDCC3 PIDD1 HOXA13 PTX3 OLIG2 TRIP6 P3H2 MVP CFAP70 WDR25 RPP38 MAEA APOE PAPOLG INKA1 UTF1 RPUSD3 ZNF570 VCAN SMARCD1 PLP2 XYLT2 CTH CYB561A3 SPACA6 AEN ATP6V1H CCDC13 INTS10 CRAT FOXO4 SLC23A3 BCAS3 ZC3HC1 NUDT11 TMEM8B MTMR4 IVNS1ABP POLR2A CLGN PPP2R5B CLNS1A DNAAF3 SCARA3 HTATIP2 SPATA17 MID1 LAT CSF1 AK8 CLIC4 ERICH1 ZNF207 TRPM7 ATP2B3 RTN4R NEFL TMEM201 TRAK2 NEIL2 C1QL1 ANK2 PHF24 WSB1 AMOTL2 TNNC2 ZBED6 COQ8B THAP1 ZNF862 ATP1B1 ICMT MTMR2 FGFRL1 IDE RUVBL2 GNL1 SSR3 INSM1 CCDC30 TCP10L NGFR C9orf72 LRRIQ1 RSPH3 RPS6KB2 ALPK2 SNUPN CC2D1A NPR2 JMJD6 DUSP4 R3HDM2 CGGBP1 BLVRA MEF2A TAB2 DNAH7 MTRF1L HMGB3 DNAH10 MTMR11 ZBTB17 GEMIN4 RBM4B INPP5J NBPF1 ZBTB24 NT5M SH3RF2 SUPT6H SCN1B JUP MIB2 WT1 AP5Z1 TRIM46 EME1 PYGM CAPN7 PLD6 DNAJC15 NCOA5 LYRM4 GLI2 TFDP2 OSTM1 INHBE CHAF1B SLC18A2 MTPAP PRAG1 EID2 MAPKAPK3 COLEC11 CYBC1 ZNF585B IFT70A RASGEF1C ATAD3B LPCAT1 MBD6 TSSC4 PTS ABHD17C TMEM14C HPS6 UBE2QL1 IAH1 DOLPP1 PXK BACE2 MIDEAS GALNT7 CHMP1B OASL CNOT4 SERINC1 C9orf152 WDR12 GPR108 SARM1 TUG1 SPNS1 CDCA7 SNAPC5 RELL2 TBL3 NINJ1 LAMA1 CENPI ZNF319 ZIK1 SLC9A9 MUC1 IFNAR2 SH3BP4 PRUNE2 POC1A RAB11FIP5 TXNRD2 N4BP2L2 DNAJB2 RARG SOX15 GMEB2 ALDH18A1 CAPRIN2 RAD9B GAB2 PDGFA BAG6 MAPK10 SPTBN2 ENO3 LINGO1 LMO7 PDCD5 SLC12A6 DYNLL2 STX1A DGKZ B3GAT1 ZNF768 DECR2 CKAP4 DPP3 VSTM2B COL7A1 TMEM143 KCNQ4 NDUFS6 CCDC57 VPS26C PICALM FBXL17 DIPK2A GBA2 FOXRED2 CHD2 EDA ALAS1 PRX RUFY1 PGBD5 MOB2 ABHD11 RNASET2 FEM1C IK HELQ JUND WDR5 JMJD1C FAM110B CNIH3 ZNF155 ADAMTS15 TMEM229A SLC26A7 SYMPK ANKS3 ST6GALNAC4 RABEPK ATP5MC1 NDEL1 ZBED1 PTPN18 PSENEN TMEM79 CKAP5 DCAKD LHX1 ZZZ3 ANKRD13A TMEM198 IFFO1 AMBN GET4 WDR83 PPARGC1B ZMIZ1 CDK11B DENND6B ZNF510 APRT TARBP1 UNC5C ZFAND3 TAB3 TNFRSF21 PFKL SLC4A1AP PABPC1 DAAM2 EFHB SMG9 DHX9 DISP2 CERS4 GFER RNF167 ETS1 CCDC88B AJUBA EFTUD2 ZNRF3 AMER1 METRN ZNF200 ZNF425 CEP162 NID2 MARCKS ABAT DHTKD1 SPACDR MINK1 ANKRD24 TEPSIN CHRNA4 FOSL2 FBXW7 RPS6KL1 CMTM3 ADAMTS17 MINPP1 APC2 CHCHD5 ASAP1 NR1D2 ODAD3 CDCA7L NMNAT3 ARMCX3 PALM3 ATIC PLOD2 TXNDC16 FGD1 PGM3 SHISA2 EPOR TNFSF4 CEP170B ZNF627 SCARF2 TBX1 MOSPD1 SLC5A12 TINCR SKIC2 SH3RF3 CNTROB H1-0 PCCB COL1A2 MTHFD2 SHISA3 WTIP IQCC PSEN2 TNS3 KIDINS220 ZNF841 PPP2R2C SESN2 CRLF1 HK2 LTA FBXL15 MASP2 RASL11B ELP3 LIME1 PRPS1 NCAPD2 SUGP1 OPTN SNAP25 RHBDF2 TNKS2 FERRY3 PARM1 EXOC4 DNAJB6 TXNIP PLCL1 AMOT DPM2 PARP12 MGAT5B CATSPERE CEP104 UBE2H LY6E MAFG ITM2C TMEM151A OLIG1 UCK2 PHACTR1 VWA1 GET3 MICU1 HECW1 KRT10 ELOVL4 MED9 RRAGA N4BP3 TNFAIP3 NDUFA6 COBL ABCE1 OAZ2 PYGL LRFN1 MSI1 DNASE1 RNF115 UNC13B ADIPOR2 ZGLP1 SLC25A37 LAMC3 TOP1MT HINFP TTLL5 GJC2 CD83 CPE NLGN3 RIPK4 MXD4 KTN1 TMEM175 PEPD ACSS1 NAGA BCL9 RAB11FIP4 STYXL1 DTD1 ZC3H8 GPRIN1 SNF8 C5AR1 EPB41L3 SKA1 BUD31 TMEM240 KIAA1549L XBP1 DESI1 DPH5 LIF THEM4 GABBR2 RNASEH2C NKD2 LIMD1 GDAP1L1 B2M ZNF711 PREPL RELB LRRC66 CYB5D2 GGT1 KIF17 LAMP3 LAMP1 BST1 FAM209A ZNF610 S100A13 ZNF696 CAB39L DUS3L SLC47A1 BMP7 ZNF772 RAI1 TECR DHRS7B BHLHE40 FAM110C SLC19A1 VPS41 KCNG1 HSPA9 LCLAT1
Column: elife-79452-fig6-data1.xlsx-a_gag-pol_DEGs-gene
Caption: nucleocapsid (Figure 6A), with gag-transfected cells showing the fewest changes compared to the control (**Figure 6—source data 1**)  RNA-seq results

Genes (387): SLC44A2 ITM2C COL6A1 H4C2 EXOC4 CNN1 CSF1 ACTB SGMS1 GNS ZDHHC22 AP3B1 NOM1 DDIT3 ANXA6 C11orf87 TNRC6C CMTM3 ACTBL2 RNF123 SULF1 PRKCB WBP2 GRN SLC75A1 CASD1 HLA-C TRPM4 SCUBE1 TLCD2 LRRC8E NFKB2 KRTAP10-10 ATP6V0B EPC2 ZMAT3 CYP1A1 ATP1B2 MAP3K4 KRT75 LCP1 SLC25A19 WWC3 OR11G2 AGAP2 ZNF367 H2AC12 UAP1L1 ATF3 SLC12A2 RGS16 ZNF486 JUND PRMT2IP TPM4 R3HCC1L ZNF273 HIVEP3 LAMB2 NLRX1 RND3 KIF1C DENND5A AEN COL6A2 MEX3C FOXO3B WASHC2C HSPA1B CTAGE15 CERT1 NRF1 SLC2A4RG ZNF239 PMM2 NR2F1 PVR ATP13A1 KPRP ZNF462 FEM1C RNF122 ZNF554 MTF2 APOE COL1A2 TRO ZNF565 ZNF16 RELB BTG3 TM2D3 CPD MAFB JUP CDC42BPG ARRDC4 TIMELESS PLAGL2 ENTREP3 RNF4 PLD3 H1-2 ELF4 GADD45A PLCB3 PEG10 LIMA1 MSR1 TMEM255A CCNL1 ERLIN1 NPPC KLF6 CDCA4 APAF1 BACH2 GABRG1 MDK LRRC8D PPME1 DUSP5 PLOD2 CYTH1 SULT4A1 PER2 IFI30 TMEM239 PCGF1 VCAM1 MAGED2 PRR5L ZNF296 YPEL4 LIF ZNF697 ZNF217 BCL9 AMOTL2 SHPK FOSL2 PCBP4 TXNDC16 PPARGC1B LAMA4 SLC12A4 STS CDIPT IL6R FOSL1 B4GALT5 ZNF543 GLRX CEBPB OPN3 MYH6 FBXW7 QPRT GNAI2 E2F2 URB1 LRP1 WEE1 E2F6 FRMD1 CARMIL3 TNFRSF9 NOTCH3 PEA15 TRIB3 OGDHL PES1 TNFRSF10B CREB5 ZSCAN18 EHMT2 DDX21 CD83 PMAIP1 PPRC1 RALBP1 OTUD1 ERGIC1 SYT10 TECR FBXO2 KLHL21 MAPK6 ZNF625 GDNF MYL7 SLC4A2 NUP62 HSPA2 CFAP47 SLC16A9 NYNRIN PTRH2 AKAIN1 LONRF3 SYNGR1 OR56B4 TXNIP CACNB4 EMD TP53RK SLC43A2 H1-4 SLC39A6 SMARCA1 TFE3 ARAP1 YTHDF1 CDC37L1 FGA AIRIM DUSP1 TASL TBC1D30 TRIB1 ZNF195 PABPC1L2B MSGN1 PALM3 SCARB2 PTPN21 COL2A1 COL21A1 PPDPF ZNF593 RRP12 ISG20 SOX4 FOXRED2 H4C5 RHOB BPIFA2 SLC25A2 KLF11 ANKRD1 COA7 HOXB5 GHRHR CDC25A SLC22A17 PRKAB2 MS4A18 JUN PBXIP1 ARRDC3 AMELX C5AR1 EXOC7 MAPK8IP2 GPC3 RHOBTB1 KDM6B SYN1 TPP1 XPO1 UNC45A FAM110B ADM PGPEP1 SELENBP1 VPS37B LRRC49 ZNF675 SMPX PIRT FOXO4 PLXNA3 IPPK NEDD4L RNF150 SYT13 ITM2A TNFRSF12A ZNF711 NGFR CAPN1 ZC3H12C HRK C1orf115 FCGRT ZNF614 H2AC20 MIB2 RNF145 FGF17 ZNF433 SDC4 CHLSN SH2D3C HSPA1A ACTG1 TECRL DUSP16 RSU1 GAS2L3 RTN2 MEIKIN INHBA POU5F1B ZNF764 FOCAD SPATA2L ZFP30 CAPN5 MAK ARID5A H1-0 FUT9 CDKN1A KLHL15 USP36 AGO2 MCM2 MTF1 FLNA MID1IP1 TNFAIP3 GPATCH4 PRAMEF12 TFF3 MTPAP RTN3 XIRP1 SPCS2 WDR1 RARG CAPZB ZNF35 EXOG DOK3 SPATA2 OLIG2 DNAH17 CSRNP1 C11orf96 ZCCHC12 DUSP7 PNPLA6 LEPR DNAJB5 MBD3L2 CNN2 UPP1 MKRN2 STX3 ODAD3 IGFBP5 TNC NNT ZNF267 PTX3 SHKBP1 APOO CALCOCO1 PSAP SH3RF2 CPB1 FAM111B COL5A1 NUP153 LGALS3BP FERMT2 POLD1 ARC TICRR CPEB2 PGRMC1 HES1 ZNF584 ASB6 BACH1 LY96 CASP8 TMEM95 YPEL3 RUNX1 CD300E HMOX1 KCNC1 SLC25A25 MAD1L1 BTG2
Column: elife-79452-fig6-data1.xlsx-b_gag_DEGs-gene
Caption: nucleocapsid (Figure 6A), with gag-transfected cells showing the fewest changes compared to the control (**Figure 6—source data 1**)  RNA-seq results

Paper: PMC10076021 (part 1 of 2)
